Paper: PMC8891051
Gene lists read by software from the paper's tables and supplementary files (Rummagene). Names were converted to human gene symbols, whatever the organism studied; row order is not kept.

Column: v1.xml-Table_2-Gene
Genes (7): BAIAP2, NFATC1, PRMT7, DLGAP2, ANKRD13C, NEDD4L, ERC2
